Paper: PMC9917013
Source: Rummagene, which extracts columns of genes from supplementary tables. Genes are given as human symbols even where the study used another organism, and not in the table's order.

Column: ijms-24-02152.nxml--Target
Caption: CAR-T targets are under investigation in clinical trials (http://clinicaltrials.gov/; accessed on 15 December 2021) (**Table 4**)  Clinical trials of CAR-T cell immunotherapy for breast cancerMSLNEPCAMcMetMUC1HER2CEAROR1GD2CD44v6
Genes (5): MSLN ROR1 MUC1 ERBB2 EPCAM
